Source: Rummagene, which extracts columns of genes from supplementary tables. Genes are given as human symbols even where the study used another organism, and not in the table's order.

Genes (7): CIC MSI1 TMPRSS2 APC MLH1 SOX17 KMT2A
Column: 12951_2020_729_MOESM1_ESM.doc-2-Gene
Caption: distribution uniformity sizes (Fig. 2e–g). The particles size distribution is within the range of **1**  Additional file 1. Additional figures and tables,

Paper: PMC7673097
